Paper: PMC7986673
Gene lists read by software from the paper's tables and supplementary files (Rummagene). Names were converted to human gene symbols, whatever the organism studied; row order is not kept.

Column: jitc-2020-001657supp001.xlsx-Table_S8A-Table_S8A_Predicted_possible_regorafenib-regulated_transcription_regulator_by_upstream_regulator_analysis_from_Ingenuity_Pathway_Analysis_IPA
Genes (11): MYC STAT1 CREB1 SOX2 TCF3 IRF2 KLF4 WT1 ZBTB7B TCF7L1 TAF4
